Paper: PMC7174673
Source: Rummagene, which extracts columns of genes from supplementary tables. Genes are given as human symbols even where the study used another organism, and not in the table's order.

Column: fcell-08-00237.nxml--Gene_name
Caption: (Thermo Fisher Scientific). Primers of stemness-related genes, senescence-related genes, and an endogenous reference gene (**Table 1**)  Primers for qPCRStemness-related genesNANOGREX1NESSOX2Senescence-related genesCDKN1ATP53Chondrogenesis-related genesSOX9COL2A1ACANCOL10A1MMP13Adipogenesis-related genesADIPOQPPARGLEPLPLOsteogenesis-related genesBGLAPSPP1DCNSPARCEndogenous control geneGAPDH
Genes (19): ACAN ADIPOQ BGLAP CDKN1A COL10A1 COL2A1 DCN GAPDH LEP LPL MMP13 NANOG NES PPARG SOX2 SOX9 SPARC SPP1 TP53
